Gene lists read by software from the paper's tables and supplementary files (Rummagene). Names were converted to human gene symbols, whatever the organism studied; row order is not kept.

Genes (5): CCL2, TSLP, IL13, IL31, IL1B
Column: Table_1.docx-0-Human_gene_Forward_5_-3_Reverse_5_-3

Paper: PMC11137259
